Paper: PMC11951620
Source: Rummagene, which extracts columns of genes from supplementary tables. Genes are given as human symbols even where the study used another organism, and not in the table's order.

Column: 13071_2025_6746_MOESM2_ESM.xlsx-S_up-regulated-Gene_Name
Genes (21): ATG12 CEP120 CNOT1 CNOT4 EMP3 HAS1 HMGB3 KDM1A MCM8 MED7 MRE11 NUDC PAIP1 PARN PARPBP RBM25 SMC3 SMC4 TERT UROD WDR36
